Paper: PMC11349632 (part 4 of 4)
Gene lists read by software from the paper's tables and supplementary files (Rummagene). Names were converted to human gene symbols, whatever the organism studied; row order is not kept.

Column: Table11.xlsx-BTM_Genes_Li_et_al-Column24
Genes (60): GZMB ITK FOS MCM6 SIGLEC7 CD33 IFNG TREM1 CDKN2A FZD5 LAMA4 F5 FGL2 PDCD1LG2 SLC27A2 MGST1 ADGRG3 SLC38A11 NPY1R LAMB2 SACM1L TNFRSF11A PPP1R16B DDIAS PIP5K1B UBE2M TMEFF2 FCRL1 TSN KCNJ2 SMC1A SLA2 MAD2L1 OSBPL7 RPA3 MYBL2 SERPING1 TLR2 FCER1A CDC45 HPSE NR1H4 ATP9A PTPRC HMGB2 MYO1A CCDC167 B3GNT5 ICAM2 IKZF1 MGP MEF2C NLRP3 ASTN1 S1PR5 PLK4 LAMP3 NID2 FUT3 VIL1

Column: Table11.xlsx-BTM_Genes_Li_et_al-Column25
Genes (60): IGK IGL MLC1 KIF4A LAMB1 SELL KCNJ15 TRAF3IP3 SLC7A5 MGST1 CD200 RNF170 CDC6 TOP2A KLRB1 ZBED5 NPY KRTCAP2 CD36 IGLL5 FUT4 IL1RN SLAMF1 NR1I2 MUC15 ZYX CSF3R CXCL8 UBA3 GZMH FYB1 TLR4 SMC2 CADM2 LILRA6 BANK1 PDZK1 POLA1 FCRL2 TRDN FZD5 NPDC1 MELK PARPBP FGD4 LAMC1 CENPU CDKN2C PCNA PCOLCE OMD GRN SLC15A3 IL12RB1 TARP DENND1B PCSK6 NCAPG IFI6 PRR15L

Column: Table11.xlsx-BTM_Genes_Li_et_al-Column26
Genes (53): TGFBR3 VDR JUP CDC7 PDGFC FCRL5 MPO IL21R ZBTB11 LILRB1 GMDS MGP ELOVL6 PIP4P2 SIT1 KLRC1 BARD1 KRT23 PF4 STX1A PODN SLA PCDHA3 CD86 TRAT1 TXNDC15 CHEK1 MET SLAMF7 ST3GAL6 SLC1A3 KLF1 HTRA1 NDC80 PDGFRA PLD4 ADGRF5 TST FYN IL13RA1 PDGFA CD1E HCAR3 PPP1R14D GZMK POLA2 DENND1B TICRR RBP5 MX2 TRIM49 SSBP1 POLE2

Column: Table11.xlsx-BTM_Genes_Li_et_al-Column27
Genes (51): PDGFRB TRHR FCGRT IL7R LAMA4 TMEM263 FCRLA ZPBP TYMS MYL9 TMPO KIF26A ZAP70 SP140 NDC80 PRAM1 PDGFRA CD93 CLDN17 KLF4 PPBP SLC17A1 GZMM GRAP2 LIN7A TNFRSF12A CD274 POLE2 MMRN1 PLPP3 SLC24A4 KLRD1 CD1B PARP9 LRP12 CDCA2 PXDN LILRB2 BASP1 GPA33 CD79B KLF8 HAL NUSAP1 CHEK2 RNF128 NUF2 TMEM45B RAD51 MS4A3 RMI2

Column: Table11.xlsx-BTM_Genes_Li_et_al-Column28
Genes (49): LILRB3 SERPINA1 EPHA3 KLHL14 CD1C TOPBP1 NID2 TTYH2 TMPRSS2 DBF4 GPR35 BCL11B ICOS CD79A SLC17A3 PROS1 PDGFRA LRG1 LILRB1 PLK1 HHEX FIRRM POU4F1 CDA VKORC1L1 XCL1 KLF4 CXCL16 NFE2 ITK SLC39A5 RANBP1 SYNGR3 PDGFC CD3G KLRF1 P2RY2 P2RY14 PRIM1 PDGFRB NUF2 LILRB2 MAL CDCA3 HLA-DOB UHRF1 SLC2A6 STAT4 HCK

Column: Table11.xlsx-BTM_Genes_Li_et_al-Column29
Genes (46): PDGFRL E2F1 TARP CD1A KLRK1 GLP2R GPX2 RFC1 HLA-DMB SLC7A7 RNF144B PTGS1 CD2 CXCR4 SPP1 PDGFRB IL32 OSBPL1A HLA-DMA ITPR3 LRRC4 SFRP2 NAV1 BCL6 PARVB TRIM31 PTK2 PRC1 ZWINT CDCA5 SGO2 ZFP3 LY96 ADGRG5 TINAG LST1 SLC6A16 MIS18A LOX CD1E SLC22A2 ZNRF1 PRIM2 CEBPA RNF144A LRP1

Column: Table11.xlsx-BTM_Genes_Li_et_al-Column30
Genes (44): RAD51AP1 SRSF1 E2F2 SEMA6A POSTN PRKAR2B GPR157 ITM2C KLRK1 KIR2DL2 LRG1 ZWINT PCDH20 HLA-DMB GYPA RRM2 ZMYM1 PTK2 IL1R2 RPA2 SLC3A1 IL7R C5AR1 SLC8A1 HLA-DRB4 SKA1 SPARCL1 CD1B LYN THBS1 NDST3 PDGFC MANSC1 CDCA8 TIGIT MGAM SLC6A15 BEX1 MYBL1 CEBPD GPR137B SELP TRIM15 GUCY2C

Column: Table11.xlsx-BTM_Genes_Li_et_al-Column31
Genes (43): MARCO SHANK3 LCK MSH2 THBS2 STIL SULF2 TGFB1I1 LGALS3 SLC6A12 TNC ITK CFD KNL1 MMP2 HLA-DOA USH1C SELP SLCO5A1 CD1A NTRK2 MYD88 SPC24 PRRG4 TACC3 NKG7 PKP4 ZKSCAN7 KIR2DL5A MCUR1 NOD2 MGAM CHL1 CDK1 BLM E2F5 OR2J2 CDH5 SLC8A1 TRA HEPH SGO1 STMN1

Column: Table11.xlsx-BTM_Genes_Li_et_al-Column32
Genes (40): CCDC34 OGN VCAN LRRK2 BLVRB MYH10 SLAMF7 DLL1 TIMP1 CFP ITM2A ESPL1 TRAT1 TLE4 KRT20 NLRC3 VIL1 SNAI2 SLC6A13 ZNF234 TOP2A HHLA2 TMEM255A RGL4 HLA-DOB RBM47 TRHDE GRAMD1C GPR137B SPC25 MPO NCF4 ITGB8 CDKN3 SLC46A2 LEF1 SNCA TPX2 TLR5 PLXNB2

Column: Table11.xlsx-BTM_Genes_Li_et_al-Column33
Genes (39): CHST15 KLRB1 HLA-DPA1 ZWILCH PLEKHF1 TYMS LGALS4 NID1 ZNF559 CD22 ZAP70 LTBR LHFPL2 SLC7A9 RSAD2 SLAMF7 UNG TPX2 TMEM255A RUNX2 PAK1 BMX MS4A1 SPDL1 PSD3 S1PR3 HTR1E NFE2 HDAC2 SPARC SULF1 LY75 MME SNAI2 TIMP3 CDT1 TLR8 ABCA8 PRKCD

Column: Table11.xlsx-BTM_Genes_Li_et_al-Column34
Genes (40): IL6R BPI MAD2L1 IL12RB2 BLOC1S5 NID2 PLCG1 SLC27A3 CCNA2 ABCB4 CENPA CD80 TRIP13 PAWR WEE1 PTK2 PRF1 SLC40A1 LAT UBE2T TNC NCAM2 ZNF573 SERPING1 SRPX TF PSD3 ZWINT HLA-DPB1 MAPK13 MXD1 LHFPL2 IL13RA2 TCF4 NLRC3 NPL CLEC4A LY96 MEF2C SLCO4C1

Column: Table11.xlsx-BTM_Genes_Li_et_al-Column35
Genes (37): SIGLEC1 PNOC CCNB1 PLXNB2 PAWR ST3GAL6 CLEC4E HLA-DQA1 HLA-DOA CLTRN ZNF623 THBS1 LCK NCF4 MCM2 KLHL14 MS4A6A RGL1 ANTXR2 LYZ P2RY13 BRCA2 CD24 UHRF1 TUBG1 PRKCH CENPE LINGO1 TGFB1I1 ZNF367 PTK2 KIR3DL3 OLFM4 PAX5 MEP1A GJB2 P2RY6

Column: Table11.xlsx-BTM_Genes_Li_et_al-Column36
Genes (35): RXRA WEE1 SLC1A3 TLR4 MUC13 THBS2 ST3GAL6 ADGRD1 PKIG PADI4 P2RY6 THY1 TNFSF13B LEF1 TNFRSF17 TIE1 MGAM SVIL HLA-DQB1 ADAM7 CCNB2 PNOC MCM3 RNF150 CLEC7A NFE2 KCNMB3 BST1 PRKCQ ZEB1 POU2AF1 CENPF ZNF780A ORM1 RGL1

Column: Table11.xlsx-BTM_Genes_Li_et_al-Column37
Genes (34): PILRA SLC1A3 MCM4 MUC3B CENPH TBC1D9 PLEKHG1 CPPED1 SAMD13 BTK TNFAIP6 CX3CR1 S100A12 VDR CCR9 TNFRSF17 SYNGR1 GPR6 JAG1 PLA2G7 PTPN22 TNC LTBR CCNE2 MTARC1 MAL SDC2 FCRL3 HLA-DRA TGFA TLR7 PTGDR ZNF367 NLRP12

Column: Table11.xlsx-BTM_Genes_Li_et_al-Column38
Genes (30): TPM1 FPR1 MCM5 KCNJ16 CENPI TACSTD2 HLA-DRB1 TXNDC5 DEPP1 SEMA4A MPP1 ATP8B4 CCNF CPVL SCD CD52 CCR6 PNOC RASGRP1 MYO1A NELL2 ORM1 CD58 SIGLEC9 POSTN JAG1 RORA TPD52 SHANK3 TAL1

Column: Table11.xlsx-BTM_Genes_Li_et_al-Column39
Genes (31): TLR1 INPP5D OSBPL10 SIGLEC1 VPREB3 ENG IL18R1 MYO7B TAS2R7 CCR1 RETN TACSTD2 MYO1F FPR2 SH2D1A MACROD2 VCAM1 NKG7 PLPPR4 SOD2 TSPAN2 RHOH SOX7 JAM3 PFKFB4 MCM6 CENPK POU2AF1 S1PR5 SMCO4 CRISPLD2

Column: Table11.xlsx-BTM_Genes_Li_et_al-Column40
Genes (27): TLR2 STK32B SAMD3 CSF1R BORA VSTM1 SULF2 MCM7 PTPRK GABBR1 CD14 ITM2C NACC2 PVRIG P2RX5 MS4A1 SMPDL3A IRAK3 SRD5A3 RORA SPTA1 VWF CENPM PTAFR NLRC3 PROK2 NOX1

Column: Table11.xlsx-BTM_Genes_Li_et_al-Column41
Genes (27): P2RX5 NAIP PCDH9 CENPN SPARC CSF2RA NR1I2 GABRE CCRL2 CD163 OR11A1 RALGPS2 ITK PRF1 KNSTRN TNFSF11 PTAFR SIRPG ANO10 SYK TCL1A SPTB FPR3 PCNA SH2D2A ZNRF1 TLR4

Column: Table11.xlsx-BTM_Genes_Li_et_al-Column42
Genes (26): PIP5K1B GJC1 TLR2 JUN CENPW TIAM2 SPIB PKMYT1 PAX5 SLAMF7 PRKCH TNFSF14 MCEMP1 CSF3R CCRL2 CLCA4 SP140 TRAT1 PADI4 STMN1 SIT1 TFF3 CRIM1 PYGL TLR5 CD1D

Column: Table11.xlsx-BTM_Genes_Li_et_al-Column43
Genes (26): REPS2 SLA2 PCDHB16 CD300LF CRIM1 PRKCQ STAP1 TIMP2 TGFBR3 TGFBI P2RX5 PAK1 KLRK1 TAL1 STAT4 TLR1 CST3 TLR6 TCF4 CEP55 UBASH3A C3AR1 SLC26A11 PLS1 PCDH9 PLK1

Column: Table11.xlsx-BTM_Genes_Li_et_al-Column44
Genes (25): TLR2 THBS2 TLR7 TIMP2 PTTG1 SLC7A8 CD302 PKIG RGL4 CSTA LAT2 PCDH9 PCDHB14 PTPRCAP VPREB1 CHAF1B TCL1A TARP NCAM1 SLAMF1 POF1B TLR4 PGD TNFRSF17 CA4

Column: Table11.xlsx-BTM_Genes_Li_et_al-Column45
Genes (23): SLAMF7 RASGRP1 ADAM12 CD33 PID1 GRM5 RAD21 CACNA2D3 CALHM6 PRR15L VPREB3 TPD52 CTSH RNF24 LCK TBX21 SDC2 PLEKHG1 TLR8 CHEK1 TMOD1 TLR5 TNFAIP2

Column: Table11.xlsx-BTM_Genes_Li_et_al-Column46
Genes (24): TYROBP CYBB TGFBR3 KLRC3 CAMK4 LCP2 CD36 SLC38A6 PYCARD TRAT1 OR1G1 RORA CD19 TNFSF13 TCF7 PRSS3 CD83 RBL1 VSIG10 PNOC S100P PTGS2 TRIP13 CKS1B

Column: Table11.xlsx-BTM_Genes_Li_et_al-Column47
Genes (23): VCAN SLC17A6 CYFIP1 UBASH3A RNF43 PTX3 PLAAT4 WDFY3 THEMIS TSPAN13 CD86 MSRB1 NRP1 SAMD3 LILRB1 TRA RBL2 CAMP TYMS PTGIR PLPP5 ADAM12 CKS2

Column: Table11.xlsx-BTM_Genes_Li_et_al-Column48
Genes (21): NLGN4Y ST14 SH2D1A KIR3DL1 CCDC150 CYP1B1 PLXND1 RHOU TYROBP CD93 JAM2 TIGIT LILRB2 KCNQ1 PTPRK SLC22A4 SKP2 DHFR TRD WLS SLC38A6

Column: Table11.xlsx-BTM_Genes_Li_et_al-Column49
Genes (21): NCOR2 NRP1 XCL1 SIRPG CCNE1 ST6GALNAC2 VCAN ENPP5 ZNF423 RALGPS2 TMEM45B STAB1 CD72 CDC20 DLGAP5 SMC1A DMXL2 LIME1 SIRPB1 RNASE6 SLC24A1

Column: Table11.xlsx-BTM_Genes_Li_et_al-Column50
Genes (18): NRP2 XCL2 TMPRSS2 FASLG CDC25A CCR9 LY96 SCN1A SAMHD1 MBOAT7 SPIB SIT1 STEAP4 SMC3 DNA2 ADGRE2 BTLA SLAMF8

Column: Table11.xlsx-BTM_Genes_Li_et_al-Column51
Genes (18): SLC24A4 ZAP70 TXK PCDHB4 TSPAN8 TNFRSF10C DSCC1 ITPRIPL2 RAMP1 TMEM100 CD177 TFDP1 EPB41L3 CDC25C SLA2 LYN P2RY13 STAP1

Column: Table11.xlsx-BTM_Genes_Li_et_al-Column52
Genes (17): CHRNB4 SMARCD3 TARP F13A1 LRRTM4 CDC45 TTK HCAR3 CD19 ZAP70 DTL TREM1 MAP2K6 VIL1 TCF4 SLC41A2 LRFN4

Column: Table11.xlsx-BTM_Genes_Li_et_al-Column53
Genes (16): XK TCL1A CNTNAP3 PDCD1LG2 MAPK14 ST3GAL6 C5AR1 CD1B DTYMK GASK1B PCDH10 CDC6 WEE1 TTYH3 TIGIT VNN2

Column: Table11.xlsx-BTM_Genes_Li_et_al-Column54
Genes (13): TSPAN13 CDC7 E2F2 PTGFRN FBP1 PLPP5 STEAP4 PLXND1 SLAMF8 CD2 TRA ADGRV1 MEF2A

Column: Table11.xlsx-BTM_Genes_Li_et_al-Column55
Genes (13): VPREB3 MEF2C CD22 ITGB6 E2F7 GHSR FCAR CD274 TREM1 CDCA2 TLR1 NCOR2 ACE

Column: Table11.xlsx-BTM_Genes_Li_et_al-Column56
Genes (11): SELE PPP1R3A MNDA ITPRIPL2 TMEM176B CDCA3 E2F8 CD300C FCER1G SUCNR1 ADGRE1

Column: Table11.xlsx-BTM_Genes_Li_et_al-Column57
Genes (11): TRAT1 EMP1 ECT2 ADGRE2 FREM2 CDCA5 LRFN4 CD3E FCGR1A MYD88 TNFRSF1B

Column: Table11.xlsx-BTM_Genes_Li_et_al-Column58
Genes (9): PTGFRN ERCC6L TNFSF13B NCKAP1L PDZK1IP1 MGAM TREM2 CD3G CDCA7

Column: Table11.xlsx-BTM_Genes_Li_et_al-Column59
Genes (10): VNN1 VNN2 NFKBIA CD7 SFXN3 ACE NT5E CDCA8 ESPL1 FCGR2A

Column: Table11.xlsx-BTM_Genes_Li_et_al-Column60
Genes (10): CDK1 CD72 ABCA6 EXO1 PECAM1 TRD PAG1 PDPN SUCNR1 FCGRT

Column: Table11.xlsx-BTM_Genes_Li_et_al-Column61
Genes (10): SACK1D P2RX1 PAK1 EMP1 CD9 GPR85 UBASH3A CDKN3 FCN1 IGSF6

Column: Table11.xlsx-BTM_Genes_Li_et_al-Column62
Genes (10): FANCD2 CDT1 TSPAN15 XCL1 PLCG1 CDA FES CYBRD1 GPR87 SLC6A6

Column: Table11.xlsx-BTM_Genes_Li_et_al-Column63
Genes (10): ATP1B1 FGL2 XCL2 TREM2 FANCI CDK14 CEACAM8 IMPG2 CLEC12B PRKCQ

Column: Table11.xlsx-BTM_Genes_Li_et_al-Column64
Genes (10): FGR CDKN2C CD180 TM2D2 CEBPA FBXO5 PTPN22 CLEC12A PLD3 ZAP70

Column: Table11.xlsx-BTM_Genes_Li_et_al-Column65
Genes (9): CLEC10A ABCA6 CEBPD FPR1 FEN1 CEACAM1 ADAM28 SLC7A7 PTPN6

Column: Table11.xlsx-BTM_Genes_Li_et_al-Column66
Genes (9): PSEN2 FOXM1 PTPRC KCNE4 GPR157 CEACAM6 AGTRAP CENPA FPR2

Column: Table11.xlsx-BTM_Genes_Li_et_al-Column67
Genes (9): STEAP4 RPS6KA1 CENPE GINS1 SLC44A5 MFSD1 FXYD6 CEBPE ATP1B2

Column: Table11.xlsx-BTM_Genes_Li_et_al-Column68
Genes (9): CENPF SLA2 ATP1B1 GAS2L1 CENPL USH2A SLC49A4 GLIPR1 GINS2

Column: Table11.xlsx-BTM_Genes_Li_et_al-Column69
Genes (9): GCA PSEN2 MS4A1 GINS4 CHAF1A CENPH SYK DCSTAMP SLC40A1

Column: Table11.xlsx-BTM_Genes_Li_et_al-Column70
Genes (9): GLT1D1 CENPI THEMIS PTPRE CHAF1B SLC49A4 SLCO2B1 GMNN LY9

Column: Table11.xlsx-BTM_Genes_Li_et_al-Column71
Genes (9): CENPK CHI3L1 GRN DYSF DCSTAMP TLR1 ROBO2 GPSM2 PLXDC2

Column: Table11.xlsx-BTM_Genes_Li_et_al-Column72
Genes (9): CD9 MCEMP1 H2AX HCK CHI3L2 NOX4 CENPM TLR10 SLCO2B1

Column: Table11.xlsx-BTM_Genes_Li_et_al-Column73
Genes (9): HK3 CD9 HELLS CENPN SLC26A7 TNFSF12 CHIT1 TLR2 CD86

Column: Table11.xlsx-BTM_Genes_Li_et_al-Column74
Genes (8): CENPW CIITA HNMT TLR4 CNR1 TNFRSF10B CLDN23 HJURP

Column: Table11.xlsx-BTM_Genes_Li_et_al-Column75
Genes (9): CEP55 CKAP2 ABCA1 SGCE HLA-DQA1 HPSE KIF11 TLR5 ABCC3

Column: Table11.xlsx-BTM_Genes_Li_et_al-Column76
Genes (9): SLC24A4 SPINT2 CLC PTPRR CFD HSPA6 ABCC3 KIF15 TLR6

Column: Table11.xlsx-BTM_Genes_Li_et_al-Column77
Genes (9): TLR7 IFI30 CFP CLEC12A CD93 SEMA4B KIF18A SLC7A11 MSR1

Column: Table11.xlsx-BTM_Genes_Li_et_al-Column78
Genes (8): NCOR2 CHAC2 KIF18B GPER1 SPINT2 CLEC14A IFNGR2 OR12D3

Column: Table11.xlsx-BTM_Genes_Li_et_al-Column79
Genes (8): TRAT1 TGFA CLEC4D KIF20A SLITRK6 IGSF6 CHEK1 VSTM1

Column: Table11.xlsx-BTM_Genes_Li_et_al-Column80
Genes (7): TSPAN33 MFSD1 KIF20B ADGRF5 CHST15 CLEC5A IL13RA1

Column: Table11.xlsx-BTM_Genes_Li_et_al-Column81
Genes (8): KIF23 UBASH3A CD58 IMPA2 OR2W1 TMEM71 CMTM2 CKAP2L

Column: Table11.xlsx-BTM_Genes_Li_et_al-Column82
Genes (8): IL5RA IRAK3 VASP LRP11 CORO2A TNFRSF1B KIF2C CKS1B

Column: Table11.xlsx-BTM_Genes_Li_et_al-Column83
Genes (8): CR1 KIFC1 CKS2 ZAP70 SLC7A11 HLA-DOB ITGAM CD4

Column: Table11.xlsx-BTM_Genes_Li_et_al-Column84
Genes (7): SLC30A10 CCR1 ITGAX CREB5 KNTC1 SIGLEC1 CLEC4A

Column: Table11.xlsx-BTM_Genes_Li_et_al-Column85
Genes (6): CCR2 HLA-DRA MAD2L1 CRISP3 KCNE3 CLEC4E

Column: Table11.xlsx-BTM_Genes_Li_et_al-Column86
Genes (6): LRP1 MCM10 KCTD12 CLEC7A CRISPLD2 CXCR5

Column: Table11.xlsx-BTM_Genes_Li_et_al-Column87
Genes (6): C1orf162 CSE1L MCM2 CPPED1 PCDH20 KIAA0513

Column: Table11.xlsx-BTM_Genes_Li_et_al-Column88
Genes (6): TAS2R13 MCM4 TMTC2 SHTN1 CPVL CSF2RB

Column: Table11.xlsx-BTM_Genes_Li_et_al-Column89
Genes (6): MCM5 CSF1R GHR CSRP2 BRI3 KLF4

Column: Table11.xlsx-BTM_Genes_Li_et_al-Column90
Genes (6): NFAM1 MCM6 CSF2RA CDH5 CCN2 KYNU

Column: Table11.xlsx-BTM_Genes_Li_et_al-Column91
Genes (6): CTSG MELK LAT2 KCNE3 CSF3R TPTE

Column: Table11.xlsx-BTM_Genes_Li_et_al-Column92
Genes (6): LGALS2 ASTN1 MKI67 CST3 JAML CTSS

Column: Table11.xlsx-BTM_Genes_Li_et_al-Column93
Genes (6): CSTA TRPC1 TMEM121B CXCL1 CENPU LILRA1

Column: Table11.xlsx-BTM_Genes_Li_et_al-Column94
Genes (6): TRPC7 CD163 LILRA2 CXCR2 CTSH MND1

Column: Table11.xlsx-BTM_Genes_Li_et_al-Column95
Genes (5): LILRA3 CYBB C11orf87 SLC11A1 MYBL2

Column: Table11.xlsx-BTM_Genes_Li_et_al-Column96
Genes (6): NCAPD3 LILRA5 SIGLEC9 HHLA2 CYFIP1 CYP1B1

Column: Table11.xlsx-BTM_Genes_Li_et_al-Column97
Genes (5): CYP4F2 CADM2 NCAPG LILRA6 DAPK1

Column: Table11.xlsx-BTM_Genes_Li_et_al-Column98
Genes (5): LILRB1 DEPDC1 CYP4F3 NCAPG2 SLC5A7

Column: Table11.xlsx-BTM_Genes_Li_et_al-Column99
Genes (5): NCAPH LILRB2 DACH1 ADGRL3 DEPDC1B

Column: Table11.xlsx-BTM_Genes_Li_et_al-Column100
Genes (5): DHFR DBF4 ADGRL2 LILRB3 NDC80

Column: Table11.xlsx-BTM_Genes_Li_et_al-Column101
Genes (5): NEK2 LMO2 DEFA1 FCRL1 DIAPH3

Column: Table11.xlsx-BTM_Genes_Li_et_al-Column102
Genes (5): FCRL2 NUF2 LRP1 DEFA4 DLGAP5

Column: Table11.xlsx-BTM_Genes_Li_et_al-Column103
Genes (5): DHCR24 NUSAP1 CHRM2 DMXL2 LST1

Column: Table11.xlsx-BTM_Genes_Li_et_al-Column105
Genes (5): PBK LYN DOCK5 DONSON GPR37

Column: Table11.xlsx-BTM_Genes_Li_et_al-Column106
Genes (5): DOK3 PCNA MAFB DSCC1 IFNLR1

Column: Table11.xlsx-BTM_Genes_Li_et_al-Column108
Genes (5): DUSP6 MEGF9 IL13RA2 PLK4 E2F2

Column: Table11.xlsx-BTM_Genes_Li_et_al-Column109
Genes (5): POLA1 E2F7 DYSF MGST1 OR1E1

Column: Table11.xlsx-BTM_Genes_Li_et_al-Column110
Genes (5): POLA2 MNDA EBF1 HLA-DOA E2F8

Column: Table11.xlsx-BTM_Genes_Li_et_al-Column111
Genes (5): MPEG1 ELANE PCDHA3 ECT2 POLE2

Column: Table11.xlsx-BTM_Genes_Li_et_al-Column112
Genes (5): ADGRE2 MS4A4A PRC1 KCNMB3 ELOVL4

Column: Table11.xlsx-BTM_Genes_Li_et_al-Column113
Genes (5): PRIM1 FCRL3 EPB41L3 EMILIN2 MS4A6A

Column: Table11.xlsx-BTM_Genes_Li_et_al-Column114
Genes (5): FCRL5 PRKAR2B ADGRE1 MS4A7 ERCC6L

Column: Table11.xlsx-BTM_Genes_Li_et_al-Column115
Genes (5): ENG ESPL1 TMEFF2 PTTG1 MTMR11

Column: Table11.xlsx-BTM_Genes_Li_et_al-Column116
Genes (5): MYCL RACGAP1 EXO1 EPHA3 ENTPD1

Column: Table11.xlsx-BTM_Genes_Li_et_al-Column117
Genes (5): MYOF RAD51 ERI2 TLR10 EZH2

Column: Table11.xlsx-BTM_Genes_Li_et_al-Column118
Genes (5): ESCO2 NCF1 PTPRK RAD54L GASK1B

Column: Table11.xlsx-BTM_Genes_Li_et_al-Column120
Genes (5): GYPE F5 NCF2 PIMREG RFC3

Column: Table11.xlsx-BTM_Genes_Li_et_al-Column121
Genes (5): OTULINL NFE2 CHL1 RFC4 RUMY1

Column: Table11.xlsx-BTM_Genes_Li_et_al-Column122
Genes (5): ALKAL2 RFC5 GABBR1 SACK1D NLRP12

Column: Table11.xlsx-BTM_Genes_Li_et_al-Column123
Genes (5): RRM2 MC3R FAM43A NLRP3 FANCD2

Column: Table11.xlsx-BTM_Genes_Li_et_al-Column124
Genes (5): NOD2 FANCI DCC SGO2 TENT5A

Column: Table11.xlsx-BTM_Genes_Li_et_al-Column125
Genes (5): NRGN SKA1 FBXO5 PLP1 CYRIA

Column: Table11.xlsx-BTM_Genes_Li_et_al-Column126
Genes (5): P2RY13 SKA3 CLCA4 DIPK1B FCER1G

Column: Table11.xlsx-BTM_Genes_Li_et_al-Column127
Genes (5): FCGR1A FBP1 SMC2 PADI2 PCDHB10

Column: Table11.xlsx-BTM_Genes_Li_et_al-Column129
Genes (5): FCGR2C PCDHB15 SPAG5 PILRA FCGR2A

Column: Table11.xlsx-BTM_Genes_Li_et_al-Column130
Genes (5): PCDHB14 SPC24 FCGRT PLA2G7 FCGR3A

Column: Table11.xlsx-BTM_Genes_Li_et_al-Column131
Genes (5): PLAUR SPC25 FCN1 FCMR FCGR3B

Column: Table11.xlsx-BTM_Genes_Li_et_al-Column132
Genes (5): PLBD1 ABCA8 FGD4 FEN1 STMN1

Column: Table11.xlsx-BTM_Genes_Li_et_al-Column133
Genes (5): CALHM6 SUV39H2 PLXDC2 FKBP14 FES

Column: Table11.xlsx-BTM_Genes_Li_et_al-Column135
Genes (5): TIMELESS PRAM1 FGR HEPACAM2 FOLR3

Column: Table11.xlsx-BTM_Genes_Li_et_al-Column136
Genes (5): PRKCD EGF TIPIN FOXM1 FOXO1

Column: Table11.xlsx-BTM_Genes_Li_et_al-Column137
Genes (5): FPR1 TOP2A POPDC3 PTAFR FPR2

Column: Table11.xlsx-BTM_Genes_Li_et_al-Column138
Genes (5): SLC12A1 PYGL FXYD6 G0S2 TPX2

Column: Table11.xlsx-BTM_Genes_Li_et_al-Column139
Genes (5): GAB1 QPCT CLDN8 GCA TRIP13

Column: Table11.xlsx-BTM_Genes_Li_et_al-Column140
Genes (5): TTK NCAM2 RAB31 GALNT6 GGH

Column: Table11.xlsx-BTM_Genes_Li_et_al-Column141
Genes (5): JAM2 TUBG1 GAS2L1 GINS1 RAB32

Column: Table11.xlsx-BTM_Genes_Li_et_al-Column142
Genes (5): GAS2L3 TYMS GINS2 RASSF4 SCN3A

Column: Table11.xlsx-BTM_Genes_Li_et_al-Column143
Genes (5): UBE2C CD72 GINS4 RBM47 GGTA1

Column: Table11.xlsx-BTM_Genes_Li_et_al-Column144
Genes (5): GLT1D1 GH1 GABRA5 UBE2S RBP7

Column: Table11.xlsx-BTM_Genes_Li_et_al-Column145
Genes (5): GNAI1 BTLA GMNN RIN2 UHRF1

Column: Table11.xlsx-BTM_Genes_Li_et_al-Column146
Genes (5): GPBAR1 ZWILCH RNASE2 TAAR2 GPSM2

Column: Table11.xlsx-BTM_Genes_Li_et_al-Column147
Genes (5): HCAR3 RNF130 GRN KCND2 ZWINT

Column: Table13.xlsx-Top_5_Genes_per_Ab_response-Cluster_representative; Table13.xlsx-Top_5_Genes_per_Ab_response-Gene
Genes (65): NRN1 RNF213 FGF13 FMNL2 ABCG1 ETV7 CD40 EFHD2 GPR34 ATP5F1E LRRC37A FAM50B HLA-DQB1 NEXN AVIL SCAI RNF145 CCDC163 VSIG10 ALDH1A1 SLAMF8 SLAMF7 CEACAM1 ANKRD22 BATF2 SCO2 MCTP1 GPR84 NADK2 ZMYND11 SPRY1 SSPN SLC16A10 AOC2 KYNU USP9Y LGALSL LY6E DOCK4 CCDC17 FBXO32 SESTD1 CACNA1E CTSL ZNF831 NETO2 TOP2A CEP128 GRAMD1C TLR6 FCGBP ZNF254 TRIM6 CARD8 CFAP58 HLA-DQA1 LAX1 KLHDC8B NPAT ARK2N SCARB2 SIRPD MYOM2 TSPAN2 WDR41

Column: Table13.xlsx-Top_5_Genes_per_Ab_response-GeneSymbol
Genes (56): KYNU ARK2N RNF213 CACNA1E NPAT MYOM2 LY6E HLA-DQB1 NADK2 ALDH1A1 ABCG1 NETO2 SCARB2 LRRC37A FMNL2 SCAI FGF13 FCGBP SIRPD ZMYND11 LGALSL CFAP58 ZNF254 FBXO32 CEP128 TLR6 USP9Y AVIL TOP2A AOC2 SESTD1 KLHDC8B SSPN HLA-DQA1 SPRY1 GRAMD1C VSIG10 NRN1 GPR34 CTSL TSPAN2 EFHD2 MCTP1 CCDC163 SLAMF7 ZNF831 FAM50B CCDC17 CARD8 NEXN RNF145 WDR41 CD40 SLC16A10 TRIM6 LAX1

Column: Table13.xlsx-Top_10_per_Ab_response-Cluster_representative; Table13.xlsx-Top_10_per_Ab_response-Gene
Genes (104): ADHFE1 CCDC163 GRAMD1C RGS1 CTSL FAM50B USP9Y EFHD2 SLPI AVIL CASP5 LAX1 GNAL MARCO ARK2N NRN1 ABCG1 RNF213 VSIG10 TMEM86B KYNU RAB30 DHRSX RILP ETV7 RNF145 CNPY3 TRAF3IP3 MCTP1 CLCC1 ZNF831 CXCR6 IDO1 CFAP58 FGF13 CD40 CARD8 KLF5 ANKRD22 KLHDC8B TLR6 SESTD1 TOP2A SCARB2 CACNA1E HLA-DQB1 CCRL2 VSIG1 LGALSL STXBP5 PTPRN2 NADK2 TLR7 H4C8 GAS7 SLAMF7 BATF2 SCO2 POMZP3 DOCK4 NPAT SLC16A10 EMILIN2 SIRPD LOC400499 SLAMF8 TRIM6 ALDH1A1 ZMYND11 BOC FMNL2 IFI27 PABIR3 GM2A LRRC37A AOC2 CEP128 MYOM2 GPR84 ATP5F1E TSPAN2 ASF1B SSPN RPH3A ZNF254 CCDC17 WDR41 SPRY1 BACH1 NETO2 HEY1 TJP2 SCAI CEACAM1 GPR34 PTPRJ LY6E FBXO32 NEXN HLA-DQA1 EEF1AKMT3 FCGBP SIPA1L1 BLVRA

Column: Table13.xlsx-Top_10_per_Ab_response-GeneSymbol
Genes (89): CTSL CNPY3 PTPRN2 AVIL CLCC1 GPR34 CACNA1E RAB30 TRIM6 FAM50B STXBP5 CCDC163 ASF1B FBXO32 CEP128 HLA-DQA1 EMILIN2 LRRC37A GNAL HLA-DQB1 ZNF831 USP9Y ZMYND11 CCDC17 TLR7 SCAI VSIG1 KLHDC8B ARK2N NADK2 NRN1 SCARB2 TMEM86B EFHD2 HEY1 LY6E FMNL2 CXCR6 GRAMD1C SESTD1 TJP2 BOC TRAF3IP3 VSIG10 GAS7 PABIR3 DHRSX PTPRJ SPRY1 NEXN ABCG1 WDR41 CFAP58 LOC400499 FCGBP RPH3A ZNF254 SLC16A10 BACH1 POMZP3 MARCO SLAMF7 SIRPD LGALSL TOP2A ALDH1A1 NPAT RILP SIPA1L1 MCTP1 GM2A AOC2 LAX1 IFI27 EEF1AKMT3 MYOM2 TLR6 RGS1 CARD8 NETO2 CD40 BLVRA RNF213 ADHFE1 RNF145 FGF13 KYNU TSPAN2 SSPN
